Paper: PMC12720446
Source: Rummagene, which extracts columns of genes from supplementary tables. Genes are given as human symbols even where the study used another organism, and not in the table's order.

Column: 12951_2025_3776_MOESM1_ESM.docx-2-Proteins
Genes (58): ACAN, ACOT13, ADAMTS4, AIFM1, ALDH6A1, AMIGO2, ATAD1, BCKDHB, CA12, CFH, CLPB, CNN1, CROT, CRYAB, DHRS4L2, EBI3, EHHADH, ETFA, FAM20A, FMO1, FN3KRP, GAS1, GNG12, GUK1, HADH, HPRT1, HSD17B10, HSD17B11, IMMT, KDELR3, MOB1B, MYO9B, NDFIP1, NDUFS8, NIF3L1, NPEPL1, OXCT1, PAPSS1, PIPOX, RPL23A, RPL32, RTCB, SFRP1, SI, SNRNP200, SQSTM1, SRRT, STXBP2, SUCLG1, TOMM22, TOR2A, TSKU, U2AF2, UQCRC1, WDFY1, WIPF1, WNT2, YIPF4
